Paper: PMC10716292
Gene lists read by software from the paper's tables and supplementary files (Rummagene). Names were converted to human gene symbols, whatever the organism studied; row order is not kept.

Column: 41467_2023_43900_MOESM6_ESM.xlsx-Supplementary_Figure_1-Unnamed_1
Caption: Source Data
Genes (8): ANGPTL1 ANGPTL2 ANGPTL3 ANGPTL4 ANGPTL5 ANGPTL6 ANGPTL7 ANGPTL8
